Paper: PMC10063846
Gene lists read by software from the paper's tables and supplementary files (Rummagene). Names were converted to human gene symbols, whatever the organism studied; row order is not kept.

Column: fimmu-14-955949.nxml--Gene
Caption: Th17, Treg and immune checkpoints in BLCA, using normal tissues as the control ( **Table 2**)  Correlation analysis between COL10A1 and immune cell marker and immune checkpoint genes in GEPIANormalP valueCD19CD79ACD3DCD3ECD2CD4CD8ACD8BCD86CSF1RTPSB2TPSAB1CPA3MS4A2HDCCCL2CD68IL10NOS2IRF5PTGS2CD163VSIG4MS4A4ACEACAM8ITGAMCCR7KIR2DL1KIR2DL3KIR2DL4KIR3DL1KIR3DL2KIR3DL3KIR2DS4HLA-DPB1HLA-DQB1HLA-DRAHLA-DPA1CD1CNRP1ITGAXTBX21STAT4STAT1IFNGTNFGATA3STAT6STAT5AIL13BCL6IL21STAT3IL17AFOXP3CCR8STAT5BTGFB1PDCD1CD274/PD-L1CTLA4PDCD1LG2/PD-L2LAG3IDO1CD276/B7H3TIGITLMTK3HAVCR2
Genes (65): VSIG4, GATA3, PTGS2, STAT5B, CCR8, CTLA4, HLA-DRA, NOS2, IL21, CD1C, ITGAX, STAT6, TIGIT, STAT3, TGFB1, TBX21, HAVCR2, IRF5, FOXP3, CD8B, CD2, BCL6, TPSB2, KIR3DL3, NRP1, CD86, HLA-DQB1, IL10, TNF, MS4A4A, CD8A, KIR2DL1, KIR2DL4, PDCD1, CD68, STAT1, KIR3DL1, HLA-DPA1, HDC, STAT4, IDO1, HLA-DPB1, KIR2DS4, CCR7, MS4A2, CD79A, LMTK3, CD3E, CCL2, CD19, LAG3, CPA3, CD163, CSF1R, KIR2DL3, KIR3DL2, CEACAM8, STAT5A, IFNG, IL17A, TPSAB1, CD3D, IL13, ITGAM, CD4
